Gene lists read by software from the paper's tables and supplementary files (Rummagene). Names were converted to human gene symbols, whatever the organism studied; row order is not kept.

Genes (522): CHSY1, TRIM52, NOP53, ARSA, STAT6, TNKS, ODF2L, TRIM26, PICALM, PSMA1, NME2, FCHSD1, DAZAP2, PLSCR3, MDM2, HNRNPA2B1, TMBIM1, DEF6, EGFL7, MRFAP1, NRDC, NUTM2A, LCK, EPS15L1, LGALS3, PTPRH, CTSS, INSR, CHLSN, RPH3AL, KRCC1, TNRC6A, MIB2, MATR3, SLC38A5, SETMAR, ALG13, CDC5L, XRCC6, NAT8, BMS1, MED21, EPAS1, JAK1, FERMT3, PREX1, GCC1, ZNF518A, NLGN4X, BRPF1, PIH1D1, SLC14A2, SLC27A2, C1S, RBM33, FEM1B, NUP42, OFD1, BTAF1, MDN1, RMDN2, SNAPC4, MAPK1IP1L, SLC16A1, HAT1, HNRNPH2, TCP1, STAT1, GINS3, NOTCH1, GRN, NAA25, TBC1D23, MLXIP, GIPC1, PPP1R15A, BLTP3B, ELF1, AHCYL1, COL4A1, JADE2, BNIP2, IFNGR1, STMN1, FBLN2, BICRAL, NSD1, BAG6, CYP4F3, SNX5, MAP4, ZMYM2, ACAP1, RMC1, RBFOX2, RTN2, AKNA, LY9, S100A13, PDCD6, NUP214, AFG1L, WDFY4, FYRD1, CD22, CCP110, THAP8, HIPK3, TNRC6B, COQ8A, OSBPL9, CCDC68, HLF, DENND5A, FHIP2B, HMOX1, ETS2, ZC3H13, CTDSP2, SYTL3, ORAI2, ARGLU1, CFL1, STAT2, RNF166, ST13, STAU1, FRYL, SULT1A1, RIN3, NLRP1, CSTF3, CHCHD3, HIVEP1, SLC39A9, ZHX2, TADA3, TPT1, LARP7, EAF2, GCC2, PRKCH, CDC16, WDR45, ZNF586, HLA-E, CEP57, NINJ1, HCLS1, CPT1A, FYN, TMSB10, CDC23, MED24, CBFA2T3, HLA-DPB1, NQO2, HSPB1, PIGH, RILPL1, STX18, TCAIM, EEF1G, COL3A1, PRDX3, ASXL1, STAB1, NAALAD2, PTCHD3, SCYL1, PINK1, ATG16L1, ILK, STUB1, ENG, TUBB4A, PPIB, ITSN2, PSAP, ERP29, EPHB6, AP3M1, GBP2, TLE5, SNAI3, FNDC3B, AP1B1, CIRBP, TPP1, NFKBIA, RILP, PKM, EIF2B1, PDIA3, ELF2, RAB6C, CTSC, HLA-DRB1, EGR1, LIMCH1, ADSS2, PCK2, POGZ, SND1, FES, GZMA, AFG3L2, NAP1L1, EZR, FBXL4, CLPTM1, EIF2AK1, TMBIM4, N4BP2L2, FBXO9, LTBP4, SRCAP, CR1, ITGB4, STX4, HSP90B1, HLA-B, SDCBP, CPVL, HPS1, NAGK, PDLIM7, PRKAR2A, PTP4A3, ACY3, DPYD, PPWD1, EIF2AK3, HNRNPR, GDPD2, MAT2A, TAX1BP3, ANP32A, RIDA, DDX5, ZYX, SRP68, THEMIS, NBEAL2, DRAM2, UROD, PYM1, KRI1, ZMIZ1, IFIH1, MYCBP2, TP53, KANK3, ZNF75D, UTRN, COG3, CD46, RNF31, NKD2, CTDP1, TSC22D4, RNF130, MDM4, BCL6, ALDH16A1, HINT1, CTBS, TINAGL1, HMGCS1, FAM222B, GPS2, RACK1, PLIN3, BAP1, FOXK2, ZC3H7A, PPBP, ZNF207, SELENOP, G2E3, SSUH2, UCKL1, LAMA5, JUNB, CCL5, CUTA, PI4KA, MBNL1, METTL22, MUC4, FYCO1, TENT4B, MED14, SCYL2, DELE1, CPM, ADAMTS1, GTF2I, ATN1, C2CD2, TENT2, RBM22, DNMT1, PAFAH1B1, MPV17, AZI2, ETFB, PAPOLA, AP3B1, SNRNP70, VCPIP1, PSMD7, A2M, IPO8, ALPL, MAGI1, ZNF687, PPFIA1, POLR2C, SPHK2, HNRNPA1, SLX1A, CAT, LTB, IPO13, PREPL, EIF3G, SRRM2, KCNJ11, TYROBP, CCL4, PROS1, CXCL11, ZBED4, HMOX2, SART3, NR2F2, HLA-DPA1, NBEA, RING1, SERPING1, SPOCK2, NEU1, TRAF3, PPRC1, SYPL1, SPEN, RTN1, COL6A1, SHANK3, HTRA2, IL2RG, IQGAP2, ANAPC16, MT1G, DENND4B, IREB2, MTMR2, HAX1, TNFAIP3, RAP1B, ATIC, PEAK1, RASSF3, ARHGDIA, F2R, CD74, MBD5, RTEL1, UPK1A, LILRB2, NAB1, MAPRE2, ENPEP, KYNU, TFG, AAK1, NFKB1, LENG8, PCF11, TAX1BP1, DPP7, SAMD9L, UTP20, SCN11A, CLINT1, EPS8, SIX5, SUPT7L, ANKRD13D, BICD2, CD36, CANX, SLC30A9, DDX60, PABPC1, CNOT1, EIF3M, VAPB, TUBA4A, CHD4, ARL6IP4, DHX15, COG8, PSD3, PDS5B, TRPC1, HDAC2, PEPD, TGFB1I1, LILRA4, CYP1B1, CIAO2B, ADCY4, CORO2A, MAGEE1, ECPAS, CCNI, ARID4B, MED4, THRAP3, C5AR2, ATXN2L, CSF1R, USB1, SUN2, ZBTB1, ARHGAP45, SMOC1, STOML2, AMDHD2, GMPS, SH3GL1, ARLN, TTC7A, NCF2, EEF2, TOMM20, XRN1, NIBAN3, CEP135, MYOZ2, APIP, NDRG1, QRICH1, PLEKHO1, TJP1, COG2, UXT, RTTN, C19orf12, POU5F1, ERP44, NID1, INF2, SPECC1, HELZ, ZHX1, PSMA7, SERTAD3, ARAP2, EXOC3, CSDE1, HIVEP2, RHOA, KLF15, CST7, C4B, HTRA3, KIR2DS1, MAGED2, FUNDC2, CD37, SAMSN1, GBP3, FCGR2B, IQGAP1, NCOA2, PSME2, HLA-A, PLEC, RFX5, ATF2, EHMT1, EDEM1, CTSA, PARP4, NCOA3, HIF1A, GOPC, CXCL1, DDX28, ZNF791, ECI2, RUMY1, PAH, CHD8, TSNAX, CUL5, ACADM, SON, PPP2CA, POLD2, ACTG1, JTB, PGK1, B2M, AKR7A3, RBM23, AP1G2, PUM1, TRAF3IP3, PMP22, PRRC2C, TEF, SEC14L1, CIB1, TLR4, NFYC, S100A9, TAPBP, ECH1
Column: Table_1.xlsx-Filtered_KHPPI_in-vivo_Fitness-Unnamed_1
Caption: of predicted KHPPI (both filtered and raw) along with fitness data are provided in **Supplementary Tables 1**  Click here for additional data file

Genes (500): EEF2, STMN1, RTN1, PINK1, BRPF1, EAF2, SUPT7L, GRN, SSUH2, EIF3G, MUC4, MAGI1, S100A13, ANAPC16, RBM23, RFX5, RILPL1, NAT8, RTN2, MED4, DDX5, BMS1, ILK, SERPING1, PPIB, AKNA, CCDC68, SRRM2, HTRA3, NINJ1, SAMD9L, FERMT3, SETMAR, HNRNPA1, TLR4, PPP2CA, RAP1B, ARAP2, RUMY1, EIF2B1, TMBIM4, CHLSN, POGZ, LILRA4, N4BP2L2, CXCL1, CHSY1, LILRB2, HIVEP1, BICRAL, MATR3, HIPK3, HINT1, DHX15, PAH, NFKBIA, KCNJ11, ODF2L, DENND4B, NME2, STX18, KANK3, HSPB1, PGK1, ERP44, G2E3, MDM2, PYM1, C2CD2, DEF6, FCHSD1, RBFOX2, SIX5, LARP7, DPP7, TNKS, CTDSP2, CHCHD3, TAX1BP1, PUM1, CNOT1, EIF2AK1, GOPC, SCYL1, SH3GL1, MAPK1IP1L, PRRC2C, HAT1, HIVEP2, NUP214, ZHX1, CCL4, ACTG1, PSMA7, CD37, COG2, SEC14L1, PSME2, WDR45, PLEC, SLC27A2, COL6A1, HCLS1, NAALAD2, RHOA, TOMM20, EHMT1, TADA3, MDM4, MAPRE2, TENT2, UXT, ANP32A, COL4A1, TPT1, HDAC2, LTBP4, IL2RG, NIBAN3, TNFAIP3, PRDX3, TCAIM, ARID4B, UTP20, SELENOP, INSR, PPP1R15A, SULT1A1, ORAI2, ZMYM2, THEMIS, AKR7A3, CDC16, JAK1, MAGED2, ECH1, LCK, UPK1A, MAP4, ASXL1, NEU1, ECPAS, SLC16A1, ERP29, DDX28, SHANK3, DPYD, RMC1, EXOC3, CYP4F3, ARLN, ZNF791, GINS3, CD74, CYP1B1, PLSCR3, PAFAH1B1, NAGK, SCN11A, ELF2, NSD1, PIGH, INF2, AHCYL1, NDRG1, TGFB1I1, CTBS, PPFIA1, ADSS2, MBNL1, CLINT1, CDC5L, CORO2A, AP3M1, RTEL1, LIMCH1, ALG13, ETS2, BAP1, CDC23, RILP, PMP22, PPWD1, TRAF3, RNF31, QRICH1, EDEM1, TMSB10, MED24, EZR, DDX60, HLA-DPB1, TTC7A, MDN1, CR1, WDFY4, FBLN2, ENG, EPS15L1, CTSS, SMOC1, LGALS3, KRI1, RBM22, FBXL4, TPP1, CFL1, NAA25, AAK1, CCP110, ATIC, NLRP1, TJP1, TRIM26, JUNB, SND1, CD36, MED21, RNF166, SAMSN1, MPV17, EPAS1, NID1, LTB, ACADM, ZC3H7A, TRPC1, SPHK2, ALPL, IFNGR1, UCKL1, PSMA1, CEP135, KRCC1, FYN, EGR1, MYCBP2, IQGAP2, GTF2I, SLC39A9, ZNF207, GZMA, SYTL3, PEPD, EPHB6, JADE2, C5AR2, FYCO1, PPBP, SPEN, DAZAP2, PLIN3, CIRBP, ITGB4, COG3, RASSF3, GCC2, PICALM, PREX1, PDLIM7, KYNU, PRKAR2A, ATF2, HLA-DRB1, MLXIP, GIPC1, NR2F2, NOP53, HLF, FNDC3B, S100A9, CST7, KIR2DS1, FES, ZNF687, ETFB, HMGCS1, ADCY4, PTCHD3, AMDHD2, TUBB4A, ANKRD13D, CBFA2T3, FOXK2, CANX, LY9, ZNF586, SRP68, TBC1D23, PDIA3, ATXN2L, STAU1, TRIM52, IREB2, POU5F1, IPO13, RNF130, ARHGDIA, ZBED4, CIB1, SYPL1, CSF1R, C1S, SART3, ELF1, EIF2AK3, STAB1, PROS1, ARHGAP45, RIN3, MAGEE1, TCP1, SPOCK2, ATN1, THAP8, HTRA2, ITSN2, MYOZ2, PI4KA, HIF1A, SLC14A2, KLF15, IFIH1, CTSA, COG8, ZC3H13, HLA-DPA1, SUN2, VCPIP1, DNMT1, TUBA4A, ST13, ENPEP, ZNF75D, PRKCH, CLPTM1, TEF, EGFL7, SPECC1, SNRNP70, ALDH16A1, TNRC6B, NBEAL2, GDPD2, TSNAX, RACK1, EPS8, TNRC6A, ADAMTS1, TINAGL1, IPO8, SNAPC4, CXCL11, CHD4, NCF2, CUTA, NBEA, LENG8, SDCBP, CD46, COL3A1, XRCC6, PIH1D1, SCYL2, HNRNPR, PKM, CAT, PCF11, TAX1BP3, SERTAD3, PABPC1, RMDN2, ARSA, BNIP2, HLA-A, APIP, NRDC, PPRC1, MBD5, OSBPL9, CIAO2B, FEM1B, PSAP, PSMD7, RING1, TP53, SLC30A9, CCNI, CTSC, CPT1A, ACAP1, POLD2, PCK2, MAT2A, NOTCH1, FHIP2B, TMBIM1, NQO2, TYROBP, HLA-B, COQ8A, STAT6, PTP4A3, HNRNPA2B1, AFG1L, ECI2, DELE1, HPS1, SRCAP, EEF1G, C19orf12, OFD1, PREPL, NCOA3, FBXO9, ATG16L1, NFKB1, PARP4, CEP57, PDS5B, STX4, RTTN, F2R, RAB6C, ARL6IP4, FCGR2B, POLR2C, CHD8, STOML2, MT1G, CTDP1, GCC1, EIF3M, CSDE1, UROD, C4B, SLX1A, RBM33, BAG6, FRYL, USB1, MIB2, ZBTB1, HNRNPH2, MED14, TAPBP, PTPRH, ACY3, SLC38A5, NLGN4X, CD22, ZHX2, NFYC, NUTM2A, LAMA5, RPH3AL, PAPOLA, CCL5, PEAK1, A2M, NCOA2, NUP42, GPS2, HLA-E, JTB, UTRN, PSD3, CPVL, FYRD1, NAP1L1, RIDA, SON, AFG3L2, CSTF3, GBP2, SNAI3, TFG, AP1G2, AP1B1, HAX1, TRAF3IP3, HMOX1, STAT2, TENT4B, BTAF1, B2M, GBP3, TLE5, VAPB, THRAP3, XRN1, MRFAP1, SNX5, HELZ, ZNF518A, TSC22D4, ARGLU1, NKD2, DENND5A, STAT1
Column: Table_1.xlsx-Filtered_KHPPI_secretion-Host_s_Gene_name
Caption: of predicted KHPPI (both filtered and raw) along with fitness data are provided in **Supplementary Tables 1**  Click here for additional data file

Genes (40): HIF1A, MAF, TAL1, BATF, NFATC3, JUNB, ATM, HDAC4, PTTG1, MYBL1, EPAS1, GATA3, RFX5, JUN, DNMT1, TFDP1, LEF1, STAT4, ETS1, UHRF1, BACH2, STAT1, GATA2, CREB5, ETS2, TCF7L2, RUNX2, SMAD9, TRERF1, NR3C2, EGR1, RUNX3, CUX1, HMGB2, CIITA, PML, ZBTB16, TCF7, PPARG, NR1I2
Column: Table_9.xlsx-SRN-Transcription_factors_TFs
Caption: building up the regulatory network. The human regulatory network thus built is provided in **Supplementary Table 9**  Click here for additional data file

Genes (148): CBS, CCL3, FOXC2, PDGFC, CD82, ACSL1, ALOX12, GBE1, UPP1, CASP8, CCNA2, CR1, XAF1, JUP, CD8A, ADM, FUT7, PLSCR1, CAV1, PPARG, GATA3, GAPDH, IL32, FCAR, HBEGF, ACVRL1, TFRC, CIITA, TNFAIP6, HLA-DRA, LCK, ETS2, HLA-DRB4, SYN2, ECE1, GM2A, JUNB, LDHA, JUN, HLA-DMA, CD2, HLA-DPB1, MUC1, FOXC1, HLA-DOA, RETN, MT1A, HIF1A, ERO1A, SOCS3, SGK1, ETS1, HPSE, OLR1, RUNX3, MTF1, MGP, RORA, SLPI, PRG2, STAT4, ABCB1, CD28, HLA-F, IL2RB, CDC20, ADAM28, EPOR, FCER1A, BEX2, SLC2A1, RECK, LDLR, GYG1, ALOX5AP, TNF, GBA1, RASSF1, BCL2, TCF7L2, CD79A, LTF, TOP2A, HLA-DOB, IL7R, PRF1, CD36, POR, STAT1, MYBL1, CYBB, LTB, PFKFB2, EGR1, CCR7, HK2, RFX5, OAS2, CABIN1, PCSK6, LEF1, ITGB7, GP6, TGFBR3, CCR6, LCN2, MMP9, RUNX2, NRAS, CD6, HLA-DPA1, CD86, ID3, CD40LG, TNC, TYMS, PML, ITGB3, ITGA2B, CTSD, PPP2R2B, HP, CCL5, PPP3CC, GADD45A, CD1D, HLA-DMB, TIMP2, CD163, CTSL, BIRC5, ICAM1, MAPK14, PFKFB3, SH2D1A, TLR2, TXN, CYLD, FGL2, PTGES, GNLY, CD4, MME, CD5, IL1R1, SLCO4C1, ELANE, RASGRP3
Column: Table_9.xlsx-SRN-Targets
Caption: building up the regulatory network. The human regulatory network thus built is provided in **Supplementary Table 9**  Click here for additional data file

Genes (13): ETS2, JUNB, RUNX2, MYBL1, RFX5, STAT1, ETS1, EPAS1, EGR1, JUN, HIF1A, PPARG, CIITA
Column: Table_9.xlsx-KPSRN-Transcription_factors_TFs_Gene_name_of_Transcription_factors
Caption: building up the regulatory network. The human regulatory network thus built is provided in **Supplementary Table 9**  Click here for additional data file

Genes (115): JUN, JUNB, GNLY, MGP, CD36, CCNA2, HLA-DOA, ETS2, LDHA, SOCS3, ITGB3, PPP2R2B, SYN2, GM2A, MAPK14, POR, CD79A, SH2D1A, OLR1, ITGA2B, MME, GBE1, GAPDH, GATA3, HLA-DMB, CD163, RECK, RETN, TIMP2, LDLR, GADD45A, ALOX12, RFX5, IL2RB, HLA-DPA1, ABCB1, CBS, CD5, STAT1, GYG1, PFKFB2, TXN, HLA-DMA, TFRC, RUNX2, BCL2, ADAM28, PRF1, PFKFB3, HIF1A, CD40LG, GBA1, IL7R, CD4, MUC1, PLSCR1, TLR2, FCAR, PML, TNF, HLA-DPB1, ALOX5AP, CD86, MYBL1, PCSK6, BEX2, HPSE, OAS2, ADM, ECE1, ELANE, CR1, HLA-DRB4, NRAS, EGR1, CD82, CAV1, PPARG, CASP8, LCK, CCL5, FGL2, HLA-F, SLC2A1, CCR7, PTGES, HLA-DRA, GP6, UPP1, SLPI, FCER1A, MT1A, XAF1, ACSL1, ETS1, ICAM1, LCN2, HLA-DOB, RORA, TNFAIP6, CCL3, IL1R1, LTB, HK2, PDGFC, LTF, HBEGF, ERO1A, MMP9, CD28, CD8A, CIITA, CD6, TNC, CTSL
Column: Table_9.xlsx-KPSRN-Unnamed_1
Caption: building up the regulatory network. The human regulatory network thus built is provided in **Supplementary Table 9**  Click here for additional data file

Genes (52): MATR3, PAPOLA, HIF1A, CHD8, DHX15, RBM22, POU5F1, PSMD7, SCYL2, TUBA4A, ZMYM2, STAT1, NFKB1, HNRNPR, AP1B1, EIF3G, HNRNPA1, SPEN, PSMA7, CHD4, PPP2CA, MED24, EEF2, STAT2, SNRNP70, EGR1, TP53, MED21, STAT6, PABPC1, SRRM2, HDAC2, NOTCH1, MED4, EHMT1, MED14, SND1, EIF3M, GTF2I, ILK, GPS2, DDX5, MDM2, CDC23, CSTF3, CDC16, HNRNPA2B1, PSMA1, CDC5L, JAK1, THRAP3, DNMT1
Column: Table_7.xlsx-TTPPI-List_of_KP_targeted_binary_PPI_or_TTPPI_network
Caption: Such high confident PPIs were used to build up the raw human PPI network (**Supplementary Table 7**)  Click here for additional data file

Genes (40): DNMT1, PABPC1, TCP1, MED24, RING1, HDAC2, PSMA1, DHX15, HNRNPR, MDM2, MED21, TADA3, DDX5, STAT1, NFKB1, XRCC6, RACK1, NAP1L1, SRRM2, EAF2, SNRNP70, PPP2CA, CSTF3, CDC16, EIF3G, HNRNPA1, PSME2, CDC5L, TP53, ZC3H13, HIF1A, JAK1, PSMA7, RBM22, LGALS3, NFKBIA, STAT6, ETS2, MED14, ARID4B
Column: Table_7.xlsx-TTPPI-Unnamed_1
Caption: Such high confident PPIs were used to build up the raw human PPI network (**Supplementary Table 7**)  Click here for additional data file

Genes (38): TUBA4A, CHD4, MED24, NOTCH1, GPS2, AP1B1, TP53, SCYL2, HDAC2, MED4, MED21, CDC16, PAPOLA, EHMT1, POU5F1, MDM2, PSMA7, CDC5L, HNRNPA1, MATR3, JAK1, PPP2CA, HIF1A, EIF3M, CHD8, EEF2, STAT6, CSTF3, EIF3G, CDC23, ILK, GTF2I, STAT2, DNMT1, STAT1, MED14, EGR1, THRAP3
Column: Table_7.xlsx-intermodular_TTPPI-List_of_inter-complex_binary_TTPPI_or_ITTPPI
Caption: Such high confident PPIs were used to build up the raw human PPI network (**Supplementary Table 7**)  Click here for additional data file

Genes (27): RACK1, JAK1, CDC5L, PSMA7, TP53, RING1, EAF2, MDM2, NAP1L1, DDX5, TADA3, XRCC6, LGALS3, TCP1, HIF1A, DNMT1, HNRNPA1, ZC3H13, PABPC1, NFKBIA, HDAC2, PPP2CA, MED14, ETS2, CSTF3, DHX15, NFKB1
Column: Table_7.xlsx-intermodular_TTPPI-Unnamed_1
Caption: Such high confident PPIs were used to build up the raw human PPI network (**Supplementary Table 7**)  Click here for additional data file

Paper: PMC7930833 (part 2 of 2)
